Paper: PMC8886769
Source: Rummagene, which extracts columns of genes from supplementary tables. Genes are given as human symbols even where the study used another organism, and not in the table's order.

Column: 1258480.f2.docx-0-Genes
Caption: Supplementary Table 1: the full names of 33 pyroptosis-related genes  Click here for additional data file
Genes (33): PJVK, NLRC4, CASP8, GSDMD, CASP5, GSDMB, NLRP6, SCAF11, PRKACA, GSDME, PLCG1, GSDMC, CASP6, CASP4, CASP1, TIRAP, CASP9, GPX4, NLRP2, AIM2, IL18, NLRP3, IL1B, NOD2, IL6, TNF, NOD1, ELANE, GSDMA, NLRP7, CASP3, PYCARD, NLRP1
